Paper: PMC8581560
Source: Rummagene, which extracts columns of genes from supplementary tables. Genes are given as human symbols even where the study used another organism, and not in the table's order.

Column: fphys-12-709703.nxml--Inflammasome
Caption: receptors other than NLRP3 also form inflammasomes including NLRP1, NLRC4, absent in melanoma (AIM)2 (**Table 1**)  Different types of inflammasomesNLRP1NLRP3NLRC4AIM2NLRP6NLRP12
Genes (6): NLRP1 NLRP3 NLRC4 NLRP6 AIM2 NLRP12
